Gene lists read by software from the paper's tables and supplementary files (Rummagene). Names were converted to human gene symbols, whatever the organism studied; row order is not kept.

Genes (6): SLC1A3 AQP4 ALDOC S100B GFAP ALDH1L1
Column: 13148_2022_Article_1260.nxml--Marker_name
Caption: Different cell populations in snRNA-Seq of normal brain are illustrated with t-SNE in Fig. **2**  AUCs of Astrocyte markers in single-cell RNA-SeqOBI1-AS1SLC1A3GFAPALDH1L1AQP4S100BALDOC

Genes (112): ELF1 YAP1 RARA HDAC2 FOSL2 JMJD6 ZFHX4 ISL1 MEF2A GATA2 GUCY1B1 POU3F2 GABPA TCF12 BRCA1 SS18 PBX3 DYRK1A BMI1 RFX5 NRF1 ZNF711 MYC E2F4 SIN3A ZNF143 BRD4 TCF4 FOXM1 PARK7 NFIC USF1 SMC3 SMARCC1 RBPJ REST EZH2 DCP1A INSR RAD21 FOXP2 SATB1 MECP2 SOX2 MED1 LRIF1 SOX3 EP300 GATA3 NEUROD1 GTF3C2 ATF4 ASCL1 TBX2 SMARCA4 RXRA KLF4 ALKBH1 KDM1A SMARCA2 JUND GTF3C5 TAF1 BMAL1 PHF8 KAT2A ATRX CIC MXI1 CTCFL SUZ12 OLIG2 PITX3 TEAD4 HOXC9 LIN28B WDR5 ZNF92 CDK9 TOP2A EBF3 ZBTB33 CREBBP LMO1 BRD2 CHD4 TWIST1 PHOX2B HAND2 KDM4C SVIL MYCN ATF3 YY1 ARID2 OTX2 MAML3 NOTCH1 SMCHD1 TEAD1 ARID1A THRA ZEB1 CHD8 FOXP1 SMC1A TOP2B ZFX CTCF CHAT LHX2 MAX
Column: 13148_2022_1260_MOESM7_ESM.xlsx-ChIP-Seq-Antigen
Caption: that CTCF has several strong binding sites surrounding OBI1-AS1 (Fig. 4A and Additional file **7**)  Additional file 7. The result of ChIP-seq peak enrichment around OBI1-AS1 promoter

Paper: PMC8905821
